Paper: PMC10905787
Gene lists read by software from the paper's tables and supplementary files (Rummagene). Names were converted to human gene symbols, whatever the organism studied; row order is not kept.

Column: 13020_2024_896_MOESM2_ESM.xlsx-GeneCards-Gene_symbol
Genes (863): HPD, IFNA1, F8, APOH, NPM1, VEGFA, XRCC5, EGR1, ITGAL, KLF6, INPPL1, CALCOCO2, SLC26A3, PLA2G4A, SOCS2, AFP, CPE, CD5L, LBH, GPC3, NQO1, ADM, GPNMB, SPRY2, ACHE, MMP3, GDF15, RNF7, COL1A1, EDNRB, GSK3B, TNFSF8, THPO, LCN2, MSH6, RARRES2, STX1A, SLC4A4, PRKCD, BIRC3, PLCL2, CSF1R, CERK, CXCL12, GMNN, ID2, IGF2, NGFR, CCL4, CXCL1, BAGE, CTLA4, IL17A, FIBP, PEX1, CELA1, ITGA2B, DCLK1, MARCKS, APOE, SYVN1, TMEM165, MKI67, LUM, GC, EDNRA, BGN, IL1A, PCOLCE, ITGB2, LIG4, PPP1R13L, ADIPOR1, FGF19, LPL, PCSK7, RGN, APOA4, LBR, APOA1, C5AR1, TNFSF15, TFF3, MFAP4, EDN1, BCL6B, MCM2, CES2, CKS1B, FCN1, CYP1A2, DDX6, PON1, GGPS1, DEPDC5, CD34, DNMT3A, FAP, APLN, APP, CXCL9, SMAD2, SERPINA3, F2, KRT7, CD14, FLT1, EZR, ASAH1, ADH1C, CNDP1, PTPRO, NR0B2, TYK2, SFTPA2, SIGLEC5, HLA-DQA1, NAMPT, TIMMDC1, MDM2, JAG1, SFTPC, PECAM1, IGF2R, AURKB, CX3CR1, GLS, LGALS3, SNCA, ACE, NCAN, ADRB3, MLH1, TTC36, AKR1C1, PRKCB, AVP, TNFSF10, CPQ, HK3, TRIM63, MAT2A, SLC22A23, HLA-A, DENND1B, KNG1, F7, TRIB3, HTR2A, FABP2, FMNL2, GNB3, GJA1, CDKN2A, LBP, CYP3A4, IFNA2, ADH5, DMBT1, DENND2D, ADH1B, GLUL, IRF5, CLCA4, CPS1, PTPRC, CYP2R1, NID1, NT5E, MMP13, LYVE1, RB1, FGF2, GAPDH, SOCS1, ASS1, FGL2, HIC1, MGP, IRF3, CYP27A1, STEAP3, GRIN2B, SKIC2, SLC17A5, SOCS3, TNFRSF1B, IL6, FHL2, HLA-DPB1, COL4A2, SERPINA6, CD80, SLC25A13, PSMD10, APC, IFNG, MED1, ANXA5, DKK3, AKR1B1, GPT, NOS1, UTP4, PPIG, CXCR5, FBXL20, ALOX5, AGL, ENG, ALDOB, CNR1, SMAD3, CRP, UBD, CD24, TNFRSF8, VTN, TP63, SERPINA1, SP140, IL17D, SLC19A2, NOTCH3, CXCL16, COG4, FOS, MSX2, CDKN1A, ACE2, MAPT, PPARG, SLC23A1, GALC, RNASEL, AZGP1, PDE5A, PSME2, RAB8B, RPS6KA4, ABCG8, GCG, SULT2A1, CTSS, SPIB, CDKN3, CFP, APOB, ADAM17, GLT8D2, NR1H4, SERPINB3, CSF2, BCR, FLI1, ADRA1B, ATP7B, MANBA, FBL, ST6GAL1, CXADR, DHDDS, ITGB6, NAT8, DCDC2, F5, SUGP1, HAVCR2, GSTT1, IL18BP, RETN, SREBF1, FCGR3A, MYC, COPS5, UGT1A7, XRCC1, PTGER2, CDKN2B, GOLM1, CYP2E1, GSTM1, NDRG1, CD1D, OTC, COL4A1, LTBP1, PNPLA3, CXCR3, LTB, IDO1, DCTN4, CXCL5, FGFR2, CD38, STAT1, ATM, DAG1, SLC1A2, MMP2, IL18, CD36, SLC51B, WLS, CALR, CFD, NAB1, PLG, FHIT, PKD2, DDC, IL1RN, MMP9, HSPA5, ESM1, WIF1, TRPV1, MAP3K14, UTS2, HLA-DMB, ADAMTS13, HAL, AREG, PAMR1, ACTA2, HAMP, CXCL10, PTGS2, ABCD1, CC2D2A, CFTR, TPO, IFRD1, ERBB2, APEX1, BSCL2, MMP8, BMI1, NOTCH4, ITGB3, PLA2G6, PRLR, SELE, CP, ACP5, LHX2, YWHAZ, CNR2, PTAFR, PRNP, LMNA, BSG, KLF2, FTCD, GSDMB, IL2, GOT1, HLA-B, MTAP, ADIPOR2, SLC11A2, GABRG2, SMOC2, NDRG2, GH1, GRN, AQP4, AICDA, CNTNAP2, TFAM, FDFT1, S1PR1, PDGFRA, SLC11A1, NCAM1, NUP88, NFE2L2, CRACR2A, STAT4, TGFB3, FBN1, DGUOK, CD40LG, BLVRA, TGFBR2, IGFBP3, AR, MAP1LC3A, FXYD2, IL4, CCL5, IFNL3, HGF, IQGAP1, TM6SF2, HELLS, AGPAT2, NAT2, KRT8, SPARC, NFKBIA, ARRB2, ALAD, AMACR, IL2RB, ZDHHC2, RBP1, CYP7B1, GRIN2A, COL5A1, ILK, CYP2A6, CYBB, DBT, TWSG1, PHKG2, SLC46A1, CYGB, IKZF3, TSPAN8, B9D1, SPINK1, PPP2CA, KLK10, KRT19, KEAP1, CES3, IFITM1, COMMD1, PRF1, MTHFR, ZPBP2, CD63, MSH2, CASP1, HHIP, HNF4A, PSMD3, TRMT5, PCNA, NOS2, NHP2, LOXL2, ICAM3, APOBEC1, ALDH1B1, ARHGAP9, SPTAN1, KL, CYP2C19, GLI3, SLC39A8, PSMB10, ATP6AP1, MSTN, CD69, TNFRSF11B, PLA2G2A, MGMT, ACTB, CASP7, PTGS1, IGFBP7, PRODH, CYP1A1, ENPP2, WNT3, NPC2, CDH13, TP53, ENTPD2, HP, CXCL8, SNAP29, SLC30A10, POMC, PDIA3, PPP1R3C, PLA2G1B, ABCG2, OAT, DNA2, AQP7, HLA-C, COL1A2, DPP4, ABCC2, NFKB1, CDK12, IL21R, CD274, SH2D4A, BMP7, TP73, HLA-DQB1, BCHE, CCL2, TIMP1, PRKN, ADAM12, TAP2, TLR2, IGF1R, ANGPT1, AKR1D1, PDGFB, DLAT, ARRB1, COL3A1, HDAC2, CASR, ZEB2, IL10, IL12A, GZMA, DHCR7, CAVIN2, SLC2A4, PROX1, KLKB1, GCLC, AGT, IL33, SLC4A2, IGF1, ANXA1, CAV1, A2M, COL6A2, CEMIP2, TYMP, S100A9, AKR1A1, MET, FOXO3, SULT1E1, NR3C2, HLA-DMA, ADA, HCK, TRMU, MAT1A, JUND, MT2A, FOXP3, SIRT1, CSTB, DNMT1, MBOAT7, GLI2, ITGB1, LGALSL, CSF3, KRT18, TGFBI, STARD13, ZEB1, TGFB1, SPHK1, DKC1, SMC5, CDH5, PLIN3, GSN, HPSE, IGF2BP3, TRAFD1, CR1, PROCR, ABCC5, UGCG, ESR1, RPGRIP1L, BPI, KIF1B, IL7R, NPPA, SPP1, NOX1, MCAM, SLC51A, LIPA, VASH1, TMBIM1, FN1, F3, NOD2, EHBP1L1, CLU, ITPA, SLC25A4, MMP15, CTAG1B, TALDO1, ADH4, ANGPTL3, HLA-DRA, ADRB2, LEP, CLEC16A, ALPP, VDR, ABCC3, AP1S2, KDR, CD163, CPT1A, TSC1, MMP14, TMEM67, VMA22, EPCAM, GPAM, TLR4, XPO4, PROM1, IL12B, SGCB, CXCR1, TCF4, TGFBR1, PGF, HMOX1, CYP17A1, MMP1, RTN4, CKS2, GLS2, STMN1, ELMO1, MUC2, GCK, ABCG5, IFNGR1, YBX1, PSMB9, MBL2, ARHGAP31, PDGFA, CTSZ, MPV17, CHI3L1, PDGFRB, PDHX, IL1B, GNLY, NAGK, NR1I2, ALB, SLC10A1, NUP210, DNMT3B, CRH, MMP7, SPINT1, MTR, AIM2, SERPINF1, EIF1, TNFRSF1A, SKIC3, AXL, RMND5B, FAH, TERT, AXIN1, SOD2, SMARCA2, TSPO, NBEA, ARHGAP4, FMOD, LY96, MPO, FOXA2, RAD51B, CPEB4, HABP2, SNCG, AQP1, TNPO3, MME, PDCD1LG2, PTEN, FAT1, PIM2, SERPINA7, ACOX2, IRF8, FAS, PLAT, IL1R1, NOS3, RELA, TNF, AHNAK, ALDH2, ELN, ABCB11, CYP3A7, COL6A1, GPR35, CYBA, IGFBP2, DPYS, PIAS3, AQP2, GBE1, HMBS, MACC1, FGF7, VWF, AGTR1, BCS1L, ATP10D, TF, COL13A1, VIM, CCNA1, CSF1, ANXA2, SELP, ABCC1, MMEL1, AFM, DDX5, PLAU, STAT3, ABCB6, SLC37A4, SMAD4, FSTL1, NGF, BCL2, TINF2, SERPINH1, CD276, PSMB8, ADORA2A, MGAT5, MPI, ADIPOQ, PDSS2, THBD, LOX, ABCB4, ICAM1, CSAD, INS, EXOC3L4, HIF1A, ATP8B1, TNFRSF12A, CD27, RARRES1, SEMA6D, NPHP3, NLRC5, GFER, IL12RB1, ZNF267, CCR5, HSPG2, DDX53, PRRX1, CXCR4, HFE, SELENOP, TFPI, CCNA2, UROD, AKT1, IGFBP1, THBS1, MST1, TIMP3, CAT, CYP3A5, CTNNB1, DDR1, SH2B3, TGFA, REN, SYNGR1, PTPN22, NOSTRIN, ORMDL3, PKLR, ADD3, HLA-DRB1, CD9, IL12RB2, PPARGC1A, TIMP2, GLB1, OAS1, ADAR, RAC1, CYP2D6, GSTP1, NME1, CDH1, FGFR4, PPP1R3A, TFR2, GPAA1, CD86, PCK1, NOX4, ACVRL1, HMGCR, SOX4, EGF, VCAM1, RASSF1, KTN1, SOD1, RPL3, SERPINE1, VSIR, GHR, SLCO1B3, CNP, CDO1, JAK2, SELENOM, KRAS, CRYAB, RPS6KB1, F2R, WDR35, IRF7, IL27, CDK1, AP1S1, ABCC4, TMEM39A, MMRN1, LGALS3BP, ABCB5, RBP4, ABCB1, GALT, POU2AF1, MYO5A, HJV, MERTK, CXCL13, STEAP4, CAV2, GULP1, EGFR, ENO1, GHRL, GPX1, SOAT1, HSD11B2, HSD3B7, VIPR1, CD68, NPC1, PLIN2, STS
